Paper: PMC11283006
Gene lists read by software from the paper's tables and supplementary files (Rummagene). Names were converted to human gene symbols, whatever the organism studied; row order is not kept.

Column: main.nxml-Table_2-Target
Genes (7): HDAC3 HDAC5 HDAC6 SIRT3 HDAC8 SIRT1 HDAC11
